Gene lists read by software from the paper's tables and supplementary files (Rummagene). Names were converted to human gene symbols, whatever the organism studied; row order is not kept.

Genes (9): BRD4 HDAC6 HDAC8 KAT2B SIRT1 SIRT2 SIRT3 SIRT6 SIRT7
Column: v1.xml-Table_2-Categories

Paper: PMC13678431
